Paper: PMC7889883
Gene lists read by software from the paper's tables and supplementary files (Rummagene). Names were converted to human gene symbols, whatever the organism studied; row order is not kept.

Column: 41598_2021_83252_MOESM1_ESM.docx-1-N36_Gene_Symbol
Caption: Supplementary Information
Genes (13): EMP1, CXCL10, IL1R2, ARMC9, IDO1, RIN2, CXCL11, FGL2, SCIN, IL1RN, CCL8, STEAP4, TLR4

Column: 41598_2021_83252_MOESM1_ESM.docx-8-RTN1
Caption: Supplementary Information
Genes (20): SUMO1, A2M, SPACA3, SOX15, CXCL9, ANGPT1, KIF16B, FZD2, GDF15, MYO1B, ARSD, PLS1, IKBIP, IFNB1, FKBP1B, ARG2, TMPRSS3, GBP4, MTMR11, CCL24

Column: 41598_2021_83252_MOESM1_ESM.docx-17-ZBTB20
Caption: Supplementary Information
Genes (19): CXCR3, CD27, BCOR, SRM, NKAP, SSH1, TBCD, SQLE, TLE3, PRR5L, IL2RB, CBX7, SPTBN1, TBC1D22A, DENND11, AUTS2, SEPTIN9, IL21R, STING1

Column: 41598_2021_83252_MOESM1_ESM.docx-41----
Caption: Supplementary Information
Genes (12): ATM, IKZF3, SMAD4, MDM4, ZMAT3, TRIOBP, N4BP2L2, SH2D1B, NUP43, SEPTIN9, CCND3, TBCD

Column: 41598_2021_83252_MOESM1_ESM.docx-55-Gene_symbol
Caption: Supplementary Information
Genes (29): UBE2D1, TXN, TNFSF13B, ZNF451, SKIC3, ZEB2, VPS8, TNFSF10, TRIQK, ZNF397, TRMT2B, UBXN7, TNFAIP6, ZMIZ1, YIPF5, TMEM245, ZBTB20, ZBTB18, ZNF345, TRIOBP, VCAN, TCEAL9, ZNF652, ZNF777, UBR2, ZNF549, USP6NL, TMX1, ZNF514

Column: 41598_2021_83252_MOESM1_ESM.docx-56-TLR8
Caption: Supplementary Information
Genes (33): TCF7L2, SKI, TCAF2, SSB, SLAMF7, SYNJ2BP, STK3, TLE3, SKIL, TLR4, SNRPN, TBCD, SLC44A1, TDRD7, SLC12A8, SGO2, TFEC, SIPA1L1, SOD2, TFPI, SMAD4, SPRED1, SORT1, TIAM1, SLC5A3, SOCS1, SSH2, SOS2, SMCR8, SLC31A2, TLR7, SNRK, SRSF3

Column: 41598_2021_83252_MOESM1_ESM.docx-57-SFSWAP
Caption: Supplementary Information
Genes (39): R3HCC1L, PLSCR1, RAB20, PLEKHA2, PLA2G4A, SAMD9, SEC63, RNF125, RBM48, OBI1, RAB35, PIGX, RAB11FIP4, SERPINE1, SCIN, PTX3, RANBP9, SECTM1, PIK3AP1, SAMD9L, SERPINA1, SERPINB2, RCAN3, RIN2, SERPING1, SASH1, RBM47, PTRH2, PLAU, RSAD2, PPP1R12A, RAD51AP1, RTN1, PIGC, RGL1, SAT1, RASSF4, S100A12, PPP1R3B

Column: 41598_2021_83252_MOESM1_ESM.docx-58-PID1
Caption: Supplementary Information
Genes (39): MDM2, CSKMT, PDLIM7, MS4A4A, NFXL1, NFATC2, ORMDL3, OAS1, PDGFC, NFATC3, MS4A14, MITF, MSR1, NPHP3, NFE2L3, NXT2, MYO1B, NID1, MS4A6A, PDP2, OGA, MGLL, OSBPL1A, PDK4, MEF2A, MARCKS, NMT2, MSI2, NDRG3, NGLY1, ME1, PDE4DIP, MPEG1, PAPSS2, NUMA1, MNDA, NEXN, PCNX1, PHC3

Column: 41598_2021_83252_MOESM1_ESM.docx-59-43525
Caption: Supplementary Information
Genes (32): LIX1L, INHBA, LAMP1, IRAK3, IL1R2, KMO, LGALS2, IZUMO4, LSP1, IGSF6, IFIH1, IKBIP, KYNU, LRCH3, IL21R, INPP5A, IFIT2, MAP3K2, LILRB2, IFIT3, IFI27, IL1RN, MAP3K7CL, JAKMIP2, LONP2, LY96, LAMP2, JAK2, IFIT1, IFI44, LAP3, IFNB1

Column: 41598_2021_83252_MOESM1_ESM.docx-60-IFI16
Caption: Supplementary Information
Genes (37): FGL2, GAS2L3, FKBP1B, FAR2, HGSNAT, GNL3L, IDO1, GNB4, FGFR1OP2, FXYD6, HDAC2, FGFR1, GBP1, GMPR, HTR2B, H3C11, GALNT10, GPR132, HERC5, GLCCI1, GRPEL2, FCER1A, HCAR3, IFI16, IDO2, FNTB, GDF15, FZD2, FAN1, GCA, GOLGA4, HNMT, ICE2, FYN, GLYR1, HESX1, FRY

Column: 41598_2021_83252_MOESM1_ESM.docx-61-FAM49B
Caption: Supplementary Information
Genes (37): CPNE8, CXCL10, CLIC5, DNAJB4, ETV7, CSTA, DHRS9, FABP5, CALHM6, DMXL2, DRAM1, DLG1, CLEC7A, EMP1, DENND1B, DUSP6, CPED1, CLIC2, EML4, CLN8, CMPK2, EPB41, EPS8, DLG5, ERN1, COX15, EXOC4, CYP1B1, CXCL11, CPVL, EPRS1, CYB561D2, TENT5A, DLD, RIGI, DHX35, DNPH1

Column: 41598_2021_83252_MOESM1_ESM.docx-62-CLEC4E
Caption: Supplementary Information
Genes (36): BROX, CEP68, CLEC4A, CLEC12A, CLEC10A, CD6, CASP1, CD86, CFB, CD80, CENPK, CCRL2, C1GALT1C1, CCDC90B, BRF1, CASK, CLASP2, BZW1, CARD16, CDC14A, CFD, C1QB, C1orf174, C5AR1, BLZF1, CBFA2T2, CCL8, BMP2K, CD36, C3AR1, CHMP5, CCR1, CCL24, CDC42EP3, CARD6, CLEC1A

Column: 41598_2021_83252_MOESM1_ESM.docx-63-BLVRA
Caption: Supplementary Information
Genes (24): APOBEC3B, ALG14, ATM, AUTS2, BLVRA, BCOR, BCL2A1, ALAD, AKAP11, ADGRG3, ATP1B1, ANKRD22, ARHGEF7, ATP9B, ATP2A3, AK4, ARMCX1, ACSL4, AIM2, ATP6V1C1, ANKH, ADAMDEC1, ARMC9, BCL2L11
